Paper: PMC11993987
Gene lists read by software from the paper's tables and supplementary files (Rummagene). Names were converted to human gene symbols, whatever the organism studied; row order is not kept.

Column: 13287_2025_Article_4282.nxml-Table_1-Gene_name
Genes (5): CDH1, EPO, FGF23, PECAM1, PODXL
